Gene lists read by software from the paper's tables and supplementary files (Rummagene). Names were converted to human gene symbols, whatever the organism studied; row order is not kept.

Genes (5): GP6, GP2, GTPBP1, GP5, CD36
Column: sj-pdf-4-smo-10.1177_20503121231177549.pdf-0-Unnamed_0; sj-pdf-4-smo-10.1177_20503121231177549.pdf-0-Unnamed_1
Caption: sj-pdf-4-smo-10.1177_20503121231177549 – Supplemental material for Integrated Moving on After Breast Cancer and Culturally Adapted Cognitive Behavior Therapy intervention for depression and anxiety among Pakistani women with breast cancer: Protocol of a randomized controlled trial  Click here for additional data file

Paper: PMC10333993
